Gene lists read by software from the paper's tables and supplementary files (Rummagene). Names were converted to human gene symbols, whatever the organism studied; row order is not kept.

Genes (322): ACOT7, ACTB, ACTG2, ADAM23, ADAM9, ADAMTS1, ADAMTS5, ADI1, AGPAT3, AGT, ALCAM, ALDH9A1, AMZ2, ANKRD10, APOLD1, APP, ARHGAP29, ARHGAP5, ASCC1, ASF1A, ASNS, ATP1A1, ATP1A2, B2M, B3GALT5, BACE2, BACH1, BCHE, BDNF, BGN, BORA, BPGM, BSG, BTBD3, BTG3, C2CD2, CA2, CAPN2, CBR1, CBR3, CBS, CCN2, CCNG1, CCT8, CD99, CDC23, CDC7, CEMIP, CHST2, CIRBP, CKAP2, CKAP4, CLASRP, CLDN14, CLDN8, CNN3, COL18A1, COL1A1, COL1A2, COL3A1, COL4A1, COL4A2, COL5A1, COL5A2, COL6A2, COLEC12, COPG1, COTL1, CRISPLD2, CRYZL1, CSRP1, CSTB, CTR9, CTSC, CX3CL1, DCN, DDIT4, DDR1, DHCR24, DHCR7, DHX9, DNAJB1, DNAJB4, DNAJB9, DONSON, DOP1B, DPYSL3, DSP, DYRK1A, EFEMP1, EGR1, ENSA, EPS8, ERG, ETS2, FAM216A, FBN1, FHL1, FIBP, FKBP2, FOS, FRYL, FSTL1, FUT8, GAA, GABPA, GART, GAS6, GATD3, GET1, GET3, GJA1, GLO1, GLUL, GMNN, GNAI2, GNG11, GPNMB, GREM1, GSK3B, GSN, GSTZ1, GUSB, GYG1, HAT1, HES1, HLCS, HNRNPM, HOMER1, HSD17B11, HSD17B12, HSDL2, HSPA13, HSPA1B, HSPA2, HSPA5, HSPH1, HTRA1, ID1, ID4, IER3, IFITM1, IFNAR1, IFNAR2, IFNGR2, IGF1R, IGFBP2, IGFBP3, IGFBP7, IGSF5, ISOC1, ISYNA1, ITSN1, IVNS1ABP, JAM2, JARID2, KANK1, KAT2B, KCNE1, KCNE2, KCNJ15, KCNJ6, KCTD12, KRAS, LAMB1, LAMP2, LGALS3BP, LIN7C, LITAF, LPAR1, LSS, LTBP3, LTN1, MACIR, MAFF, MAP2, MCM3AP, MFGE8, MGST3, MID1IP1, MMD, MORC3, MRPL39, MRPS6, MSMO1, MX1, MX2, MXI1, MYDGF, MZT2A, NAMPT, NEFH, NEK7, NFIL3, NNAT, NRIP1, OAT, P4HA1, PALM2AKAP2, PAXBP1, PCP4, PDGFC, PDXK, PEA15, PELI1, PFKL, PGM1, PHLDA1, PIGP, PIK3R1, PLAT, PLK2, PLOD2, PLOD3, PLP1, PLPP1, PLPP3, PLSCR4, PMP22, PNN, PON2, POSTN, PPIB, PPIC, PPP1R3C, PPP3CA, PRDX4, PRDX6, PRMT2, PSIP1, PSMG1, PTGDS, PTPRM, PTTG1IP, RAB21, RABAC1, RAP1A, RBM3, RBPJ, RCAN1, RCN2, REST, RHOQ, RPIA, RPS11, RPS6KA2, RUNX1, S100B, SACM1L, SARS1, SCAF4, SCARB2, SCG2, SCG5, SCRG1, SERPINE2, SERPINH1, SF3B1, SFRP1, SGK1, SH3BGR, SLC16A1, SLC5A3, SMAD7, SMARCC1, SMC4, SNAI2, SOD1, SON, SPARC, SPOCK1, SPP1, SPTSSA, SRSF1, SRSF6, SSR2, SST, ST6GALNAC5, STIP1, STK38L, STK39, SUMO3, SYNJ1, TAC1, TCERG1, TCF4, THY1, TIA1, TIAM1, TIMP3, TJP1, TMED3, TMEM123, TMEM45A, TMEM50B, TMPRSS2, TNFAIP6, TNS3, TPM1, TSPAN6, TTC3, TYMS, U2AF1, UBE2G2, UBFD1, UBQLN2, USP1, USP16, USP25, USP3, VAMP3, VCAM1, VCAN, VPS26C, VSNL1, WARS1, WLS, WNK1, YARS1, YES1, ZBTB21, ZWINT
Column: 1471-2164-12-229-S1.XLS-SuppTable2-Supplementary_Table_2_The_324_candidate_genes_detected_in_the_meta-analysis_study; 1471-2164-12-229-S1.XLS-SuppTable6-Supplementary_Table_6_Fold-changes_and_qualitative_data_for_324_DS_genes
Caption: described in Material and Methods. In total, 45 case-control experiments were interrogated (Additional file **1**)  Additional file 1Supplementary tables. Table S1. Data sources used for meta-analysis. Table S2. The 324 candidate genes detected in the meta-analysis study. Table S3. Transcription factors and associated GO terms. Table S4. Cross-validation studies. Table S5. Functional annotation of novel candidates. Table S6. Fold-changes and qualitative data. Table S7. Human and mouse data overlap. Table S8. DS genes derived from meta-analysis of human data. Table S9. DS genes derived from meta-analysis of mouse data  Click here for file

Genes (318): ACOT7, ACTB, ACTG2, ADAM23, ADAM9, ADAMTS1, ADAMTS5, ADI1, AGPAT3, AGT, ALCAM, ALDH9A1, AMZ2, ANKRD10, APOLD1, APP, ARHGAP29, ARHGAP5, ASCC1, ASF1A, ASNS, ATP1A1, ATP1A2, B2M, B3GALT5, BACE2, BACH1, BCHE, BDNF, BGN, BORA, BPGM, BSG, BTBD3, BTG3, C2CD2, CA2, CAPN2, CBR1, CBR3, CBS, CCN2, CCNG1, CCT8, CD99, CDC23, CDC7, CEMIP, CHST2, CIRBP, CKAP2, CKAP4, CLASRP, CLDN14, CLDN8, CNN3, COL18A1, COL1A1, COL1A2, COL3A1, COL4A1, COL4A2, COL5A1, COL5A2, COL6A2, COLEC12, COPG1, COTL1, CRISPLD2, CRYZL1, CSRP1, CSTB, CTR9, CTSC, CX3CL1, DCN, DDIT4, DHCR24, DHCR7, DHX9, DNAJB1, DNAJB4, DNAJB9, DONSON, DOP1B, DPYSL3, DSP, DYRK1A, EFEMP1, EGR1, ENSA, EPS8, ERG, ETS2, FAM216A, FBN1, FHL1, FIBP, FKBP2, FNDC3A, FOS, FRYL, FSTL1, FUT8, GAA, GABPA, GART, GAS6, GATD3, GET1, GET3, GJA1, GLO1, GLUL, GMNN, GNAI2, GNG11, GPNMB, GREM1, GSK3B, GSN, GSTZ1, GUSB, GYG1, HAT1, HES1, HLCS, HNRNPM, HOMER1, HSD17B11, HSD17B12, HSDL2, HSPA13, HSPA1B, HSPA2, HSPA5, HSPH1, HTRA1, ID1, ID4, IFITM1, IFNAR1, IFNAR2, IFNGR2, IGF1R, IGFBP2, IGFBP3, IGFBP7, IGSF5, ISOC1, ISYNA1, ITSN1, IVNS1ABP, JAM2, JARID2, KANK1, KAT2B, KCNE1, KCNE2, KCNJ15, KCNJ6, KCTD12, KRAS, LAMB1, LAMP2, LGALS3BP, LIN7C, LITAF, LPAR1, LSS, LTBP3, LTN1, MACIR, MAFF, MAP2, MCM3AP, MFGE8, MGST3, MID1IP1, MMD, MORC3, MRPL39, MRPS6, MSMO1, MX1, MX2, MXI1, MYDGF, MZT2A, NAMPT, NEFH, NEK7, NFIL3, NNAT, NRIP1, OAT, P4HA1, PAXBP1, PCP4, PDGFC, PDXK, PEA15, PELI1, PFKL, PGM1, PHLDA1, PIGP, PIK3R1, PLAT, PLK2, PLOD2, PLOD3, PLP1, PLPP1, PLPP3, PLSCR4, PMP22, PNN, PON2, POSTN, PPIB, PPIC, PPP1R3C, PPP3CA, PRDX4, PRDX6, PRMT2, PSIP1, PSMG1, PTGDS, PTPRM, PTTG1IP, RAB21, RABAC1, RAP1A, RBM3, RBPJ, RCAN1, RCN2, REST, RHOQ, RPIA, RPS6KA2, RUNX1, S100B, SACM1L, SCAF4, SCARB2, SCG2, SCG5, SCRG1, SERPINE2, SERPINH1, SF3B1, SFRP1, SGK1, SH3BGR, SLC16A1, SLC5A3, SMAD7, SMARCC1, SMC4, SNAI2, SOD1, SOD2, SON, SPARC, SPOCK1, SPP1, SPTSSA, SRSF1, SRSF6, SSR2, SST, ST6GALNAC5, STK38L, STK39, SUMO3, SYNJ1, TAC1, TCERG1, TCF4, THY1, TIA1, TIAM1, TIMP3, TJP1, TMED3, TMEM123, TMEM45A, TMEM50B, TMPRSS2, TNFAIP6, TNS3, TPM1, TSPAN6, TXNIP, TYMS, U2AF1, UBE2G2, UBFD1, UBQLN2, USP1, USP16, USP25, USP3, VAMP3, VCAM1, VCAN, VPS26C, VSNL1, WARS1, WLS, WNK1, YARS1, YES1, ZBTB21, ZWINT
Column: 1471-2164-12-229-S1.XLS-SuppTable2-Unnamed_1

Genes (69): AR, ATF1, ATF6, BACH1, BMAL1, CBFB, CEBPG, CREB1, CREBBP, CREM, CTBP2, DLX5, EGR1, ELF2, ELK4, EP300, ETS1, ETS2, ETV1, FOS, FOXA1, FOXP3, FUS, GABPA, HES1, HIVEP3, HNRNPK, HOXC8, HSF1, JUN, KLF13, LEF1, LITAF, MAF, MAFB, MAFG, MYOD1, NCOA1, NFATC1, NFATC2, NFATC3, NFE2L2, NFYA, NOTCH1, NR3C1, NR5A1, PARP1, PPARA, PPARGC1A, PSIP1, RARB, RBMX, RBPJ, RELA, RELB, REST, RUNX1, SFPQ, SNAI2, SP1, SPI1, STAT2, STAT3, TCF12, TCF4, TF, TP53, TWIST1, VDR
Column: 1471-2164-12-229-S1.XLS-SuppTable3-Unnamed_2

Genes (61): AGT, ATP1A2, CAPN2, CKAP2, CKAP4, CNN3, COTL1, CTR9, DHCR7, DHX9, DNAJB4, DNAJB9, EFEMP1, ENSA, FBN1, FIBP, GAS6, GET3, GNAI2, GNG11, GREM1, GSTZ1, GYG1, HAT1, HOMER1, HSPA5, HSPH1, HTRA1, IGF1R, ISOC1, JARID2, KANK1, KCTD12, KRAS, LIN7C, LPAR1, NEK7, PEA15, PLK2, PNN, PON2, POSTN, PPP1R3C, RAB21, RAP1A, RBPJ, SCRG1, SERPINE2, SFRP1, SLC16A1, SMC4, SPOCK1, SST, STK39, TAC1, VAMP3, WARS1, WNK1, YARS1, YES1, ZWINT
Column: 1471-2164-12-229-S1.XLS-SuppTable5-Unnamed_2

Genes (317): ACOT7, ACTB, ACTG2, ADAM23, ADAM9, ADAMTS1, ADAMTS5, ADI1, AGPAT3, AGT, ALCAM, ALDH9A1, AMZ2, ANKRD10, APOLD1, APP, ARHGAP29, ARHGAP5, ASCC1, ASF1A, ASNS, ATP1A1, ATP1A2, B2M, B3GALT5, BACE2, BACH1, BCHE, BDNF, BGN, BORA, BPGM, BSG, BTBD3, BTG3, C2CD2, CA2, CAPN2, CBR1, CBR3, CBS, CCN2, CCNG1, CCT8, CD99, CDC23, CDC7, CEMIP, CHST2, CIRBP, CKAP2, CKAP4, CLASRP, CLDN14, CLDN8, CNN3, COL18A1, COL1A1, COL1A2, COL3A1, COL4A1, COL4A2, COL5A1, COL5A2, COL6A2, COLEC12, COPG1, COTL1, CRISPLD2, CRYZL1, CSRP1, CSTB, CTR9, CTSC, CX3CL1, DCN, DDIT4, DHCR24, DHCR7, DHX9, DNAJB1, DNAJB4, DNAJB9, DONSON, DOP1B, DPYSL3, DSP, DYRK1A, EFEMP1, EGR1, ENSA, EPS8, ERG, ETS2, FAM216A, FBN1, FHL1, FIBP, FKBP2, FNDC3A, FOS, FRYL, FSTL1, FUT8, GAA, GABPA, GART, GAS6, GATD3, GET1, GET3, GJA1, GLO1, GLUL, GMNN, GNAI2, GNG11, GPNMB, GREM1, GSK3B, GSN, GSTZ1, GUSB, GYG1, HAT1, HES1, HLCS, HNRNPM, HOMER1, HSD17B11, HSD17B12, HSDL2, HSPA13, HSPA2, HSPA5, HSPH1, HTRA1, ID1, ID4, IFITM1, IFNAR1, IFNAR2, IFNGR2, IGF1R, IGFBP2, IGFBP3, IGFBP7, IGSF5, ISOC1, ISYNA1, ITSN1, IVNS1ABP, JAM2, JARID2, KANK1, KAT2B, KCNE1, KCNE2, KCNJ15, KCNJ6, KCTD12, KRAS, LAMB1, LAMP2, LGALS3BP, LIN7C, LITAF, LPAR1, LSS, LTBP3, LTN1, MACIR, MAFF, MAP2, MCM3AP, MFGE8, MGST3, MID1IP1, MMD, MORC3, MRPL39, MRPS6, MSMO1, MX1, MX2, MXI1, MYDGF, MZT2A, NAMPT, NEFH, NEK7, NFIL3, NNAT, NRIP1, OAT, P4HA1, PAXBP1, PCP4, PDGFC, PDXK, PEA15, PELI1, PFKL, PGM1, PHLDA1, PIGP, PIK3R1, PLAT, PLK2, PLOD2, PLOD3, PLP1, PLPP1, PLPP3, PLSCR4, PMP22, PNN, PON2, POSTN, PPIB, PPIC, PPP1R3C, PPP3CA, PRDX4, PRDX6, PRMT2, PSIP1, PSMG1, PTGDS, PTPRM, PTTG1IP, RAB21, RABAC1, RAP1A, RBM3, RBPJ, RCAN1, RCN2, REST, RHOQ, RPIA, RPS6KA2, RUNX1, S100B, SACM1L, SCAF4, SCARB2, SCG2, SCG5, SCRG1, SERPINE2, SERPINH1, SF3B1, SFRP1, SGK1, SH3BGR, SLC16A1, SLC5A3, SMAD7, SMARCC1, SMC4, SNAI2, SOD1, SOD2, SON, SPARC, SPOCK1, SPP1, SPTSSA, SRSF1, SRSF6, SSR2, SST, ST6GALNAC5, STK38L, STK39, SUMO3, SYNJ1, TAC1, TCERG1, TCF4, THY1, TIA1, TIAM1, TIMP3, TJP1, TMED3, TMEM123, TMEM45A, TMEM50B, TMPRSS2, TNFAIP6, TNS3, TPM1, TSPAN6, TXNIP, TYMS, U2AF1, UBE2G2, UBFD1, UBQLN2, USP1, USP16, USP25, USP3, VAMP3, VCAM1, VCAN, VPS26C, VSNL1, WARS1, WLS, WNK1, YARS1, YES1, ZBTB21, ZWINT
Column: 1471-2164-12-229-S1.XLS-SuppTable6-Unnamed_1

Genes (29): ADAMTS1, APP, BACE2, CBR1, CBR3, CBS, DONSON, DYRK1A, EPS8, ETS2, GART, GET1, HLCS, IFNAR2, IFNGR2, ITSN1, MRPL39, PAXBP1, PFKL, PSMG1, RCAN1, SOD1, SON, SYNJ1, TIAM1, TMEM50B, TTC3, USP16, VPS26C
Column: 1471-2164-12-229-S1.XLS-SuppTable7-Supplementary_Table_7_Human_and_mouse_data_overlap

Genes (29): ADAMTS1, APP, BACE2, CBR1, CBR3, CBS, DONSON, DYRK1A, EPS8, ETS2, FNDC3A, GART, GET1, HLCS, IFNAR2, IFNGR2, ITSN1, MRPL39, PAXBP1, PFKL, PSMG1, RCAN1, SOD1, SON, SYNJ1, TIAM1, TMEM50B, USP16, VPS26C
Column: 1471-2164-12-229-S1.XLS-SuppTable7-Unnamed_1

Genes (181): ACTG2, ADAMTS1, ADI1, AGPAT3, AMIGO2, APOLD1, APP, ARHGAP29, ASNS, BACE2, BCHE, BORA, BPGM, BTG3, C2CD2, CBR1, CBR3, CBS, CD99, CEMIP, CENPU, CHST2, CNN3, COL18A1, COL1A1, COL1A2, COL4A5, COL5A1, COL5A2, COL6A2, COLEC12, CREG1, CRISPLD2, CST3, CSTB, DCN, DDIT4, DNAJB1, DNAJB4, DONSON, DOP1B, DSP, DYRK1A, EFEMP1, EGR1, EPS8, ERBIN, ERG, ETS2, FBN1, FZD6, GALNT1, GART, GAS6, GATD3, GET1, GLS, GMNN, GNG11, GPNMB, GPX7, GRAMD2B, GREM1, GSK3B, GYG1, H3-3B, HACD1, HAT1, HEBP2, HES1, HILPDA, HLA-B, HLCS, HOMER1, HSPA13, HSPA1B, ID1, ID4, IER3, IFITM1, IFNAR2, IFNGR2, IGFBP3, IGFBP7, ISG15, ISOC1, ITPRID2, ITSN1, JAM2, JUNB, KANK1, KAT2B, KCNJ15, KCTD12, LBH, LGALS3BP, LITAF, LPAR6, LSS, LTN1, MACIR, MAFF, MCM3AP, MFAP5, MFGE8, MID1IP1, MMD, MORC3, MOXD1, MRPL39, MZT2A, NAMPT, NEK7, NFIL3, NRIP1, OSBPL9, PALM2AKAP2, PAXBP1, PDGFC, PDP1, PDXK, PFKL, PGM1, PIGP, PLK2, PLOD2, PLPP3, PLSCR4, PNMA8A, PON2, POSTN, PPIF, PPP1R3C, PRDX4, PRMT2, PSMG1, PTTG1IP, RAP1A, RCAN1, RPS11, RPS4Y1, RPS6KA2, RRP1B, S100B, SCAF4, SCARB2, SCG2, SCG5, SCRG1, SERPINE2, SFRP1, SLC38A1, SNAI2, SOD1, SON, SPARC, SPOCK1, SPP1, ST6GALNAC5, STK38L, SUMO3, SYNJ1, THY1, TIAM1, TMEM45A, TMEM50B, TNFAIP6, TNS3, TRIB2, TTC3, TYMS, U2AF1, UBE2G2, USP16, USP25, VCAM1, VCAN, VPS26C, WLS, YES1, ZWINT
Column: 1471-2164-12-229-S1.XLS-SuppTable8-Supplementary_Table_8_DS_genes_derived_from_meta-analysis_of_human_data

Genes (177): ACTG2, ADAMTS1, ADI1, AGPAT3, AMIGO2, APOLD1, APP, ARHGAP29, ASNS, BACE2, BCHE, BORA, BPGM, BTG3, C2CD2, CBR1, CBR3, CBS, CD99, CEMIP, CENPU, CHST2, CNN3, COL18A1, COL1A1, COL1A2, COL4A5, COL5A1, COL5A2, COL6A2, COLEC12, CREG1, CRISPLD2, CST3, CSTB, DCN, DDIT4, DNAJB1, DNAJB4, DONSON, DOP1B, DSP, DYRK1A, EFEMP1, EGR1, EPS8, ERBIN, ERG, ETS2, FBN1, FNDC3A, FZD6, GALNT1, GART, GAS6, GATD3, GET1, GLS, GMNN, GNG11, GPNMB, GPX7, GRAMD2B, GREM1, GSK3B, GYG1, H3-3B, HACD1, HAT1, HEBP2, HES1, HILPDA, HLCS, HOMER1, HSPA13, ID1, ID4, IFITM1, IFNAR2, IFNGR2, IGFBP3, IGFBP7, ISG15, ISOC1, ITPRID2, ITSN1, JAM2, JUNB, KANK1, KAT2B, KCNJ15, KCTD12, LBH, LGALS3BP, LITAF, LPAR6, LSS, LTN1, MACIR, MAFF, MCM3AP, MFAP5, MFGE8, MID1IP1, MMD, MORC3, MOXD1, MRPL39, MZT2A, NAMPT, NEK7, NFIL3, NRIP1, OSBPL9, PAXBP1, PDGFC, PDP1, PDXK, PFKL, PGM1, PIGP, PLK2, PLOD2, PLPP3, PLSCR4, PNMA8A, PON2, POSTN, PPIF, PPP1R3C, PRDX4, PRMT2, PSMG1, PTTG1IP, RAP1A, RCAN1, RPS4Y1, RPS6KA2, RRP1B, S100B, SCAF4, SCARB2, SCG2, SCG5, SCRG1, SERPINE2, SFRP1, SLC38A1, SNAI2, SOD1, SON, SPARC, SPOCK1, SPP1, ST6GALNAC5, STK38L, SUMO3, SYNJ1, THY1, TIAM1, TMEM45A, TMEM50B, TNFAIP6, TNS3, TRIB2, TXNIP, TYMS, U2AF1, UBE2G2, USP16, USP25, VCAM1, VCAN, VPS26C, WLS, YES1, ZWINT
Column: 1471-2164-12-229-S1.XLS-SuppTable8-Unnamed_1

Genes (106): ADAMTS1, ADAMTS5, AGT, AMZ2, APP, ASCC1, ATP6V0A1, B3GALT5, BACE2, BACH1, BDNF, CA2, CBR1, CBR3, CBS, CCN2, CCT8, CIC, CLDN14, CLDN8, COL4A1, CRYZL1, CSRP1, CTSC, CX3CL1, CYFIP2, DHCR24, DHCR7, DONSON, DYRK1A, EPS8, ETS2, FKBP2, FSTL1, FUT8, GABPA, GART, GET1, GET3, GLO1, GLUL, GSN, GSTZ1, HLCS, HSD17B11, IFNAR1, IFNAR2, IFNGR2, IGF2, IGSF5, ITSN1, KCNE1, KCNE2, KCNJ6, LIN7C, LRP2, MAPT, MIDN, MRPL39, MRPL50, MRPS6, MT1H, MX1, MX2, MYDGF, NDUFV1, NTRK3, OAT, PAXBP1, PCP4, PFKL, PHLDA1, PIK3R1, PPP3CA, PSMG1, RARS1, RCAN1, RCN1, RESP18, REST, RND2, RPIA, RUNX1, SARS1, SCD, SERPINH1, SLC5A3, SMARCC1, SOD1, SON, SSR2, SST, SYNJ1, TIA1, TIAM1, TIMCC, TIMP3, TMEM50B, TMPRSS2, TTC3, USP16, VPS26C, WNK1, ZBTB21, ZFPM1, ZNF281
Column: 1471-2164-12-229-S1.XLS-SuppTable9-Supplementary_Table_9_DS_genes_derived_from_meta-analysis_of_mouse_data

Genes (104): ADAMTS1, ADAMTS5, AGT, AMZ2, APP, ASCC1, ATP6V0A1, B3GALT5, BACE2, BACH1, BDNF, CA2, CBR1, CBR3, CBS, CCN2, CCT8, CIC, CLDN14, CLDN8, COL4A1, CRYZL1, CSRP1, CTSC, CX3CL1, CYFIP2, DHCR24, DHCR7, DONSON, DYRK1A, EPS8, ETS2, FKBP2, FNDC3A, FSTL1, FUT8, GABPA, GART, GET1, GET3, GLO1, GLUL, GSN, GSTZ1, HLCS, HSD17B11, IFNAR1, IFNAR2, IFNGR2, IGF2, IGSF5, ITSN1, KCNE1, KCNE2, KCNJ6, LIN7C, LRP2, MAPT, MIDN, MRPL39, MRPL50, MRPS6, MT1H, MX1, MX2, MYDGF, NDUFV1, NTRK3, OAT, PAXBP1, PCP4, PFKL, PHLDA1, PIK3R1, PPP3CA, PSMG1, RARS1, RCAN1, RCN1, REST, RND2, RPIA, RUNX1, SCD, SERPINH1, SLC5A3, SMARCC1, SOD1, SON, SSR2, SST, SYNJ1, TIA1, TIAM1, TIMCC, TIMP3, TMEM50B, TMPRSS2, USP16, VPS26C, WNK1, ZBTB21, ZFPM1, ZNF281
Column: 1471-2164-12-229-S1.XLS-SuppTable9-Unnamed_1

Genes (59): ADAMTS1, ADAMTS5, ADI1, APP, BACE2, BDNF, CBR1, CBR3, CBS, CCN2, CCT8, COL1A1, COL1A2, COL4A1, COL5A2, DDIT4, DHCR7, DONSON, DYRK1A, EPS8, ETS2, GABPA, GART, GET1, GLUL, GPNMB, HES1, HLCS, HSPA1B, ID1, ID4, IFNAR2, IFNGR2, KCNE2, LITAF, MX1, MX2, PGM1, PLPP3, POSTN, PSMG1, RCAN1, RUNX1, SCG2, SERPINE2, SERPINH1, SOD1, SON, SPARC, SPP1, SYNJ1, THY1, TMEM50B, TNFAIP6, TTC3, USP16, VCAM1, VCAN, VPS26C
Column: 1471-2164-12-229.nxml--A_Direct_effects
Caption: To identify DS-relevant "novel" dosage effects we excluded from the 32**4**  Novel DS dosage effectsPOSTNSERPINE2DHCR7AGTCSRP1KCTD12GAS6SCRG1GREM1GYG1SLC16A1HTRA1PLK2EFEMP1WNK1KIAA1199SMC4ASNA1ZWINTSSTCNN3KANK1NEK7HSPA5DNAJB9GNG11JARID2PPP1R3CVAMP3HSPH1RBPJCAPN2FBN1PNNBTBD3HAT1YES1SPOCK1CKAP4LPAR1IGF1RCTR9DNAJB4SFRP1RAP1AFIBPKRASVSNL1YARSPON2LIN7CPEA15COTL1STK39GSTZ1RAB21CKAP2ISOC1ENSAGNAI2WARSATP1A2

Genes (60): ADAMTS1, ADAMTS5, ADI1, APP, BACE2, BDNF, CBR1, CBR3, CBS, CCN2, CCT8, COL1A1, COL1A2, COL4A1, COL5A2, DDIT4, DHCR7, DONSON, DYRK1A, EPS8, ETS2, FNDC3A, GABPA, GART, GET1, GLUL, GPNMB, HES1, HLCS, HSPA1B, ID1, ID4, IFNAR2, IFNGR2, KCNE2, LITAF, MX1, MX2, PGM1, PLPP3, POSTN, PSMG1, RCAN1, RUNX1, SCG2, SERPINE2, SERPINH1, SOD1, SON, SPARC, SPP1, SYNJ1, THY1, TMEM50B, TNFAIP6, TXNIP, USP16, VCAM1, VCAN, VPS26C
Column: 1471-2164-12-229.nxml--Unnamed_1

Genes (62): AGT, ATP1A2, BTBD3, CAPN2, CEMIP, CKAP2, CKAP4, CNN3, COTL1, CSRP1, CTR9, DHCR7, DNAJB4, DNAJB9, EFEMP1, ENSA, FBN1, FIBP, GAS6, GET3, GNAI2, GNG11, GREM1, GSTZ1, GYG1, HAT1, HSPA5, HSPH1, HTRA1, IGF1R, ISOC1, JARID2, KANK1, KCTD12, KRAS, LIN7C, LPAR1, NEK7, PEA15, PLK2, PNN, PON2, POSTN, PPP1R3C, RAB21, RAP1A, RBPJ, SCRG1, SERPINE2, SFRP1, SLC16A1, SMC4, SPOCK1, SST, STK39, VAMP3, VSNL1, WARS1, WNK1, YARS1, YES1, ZWINT
Column: 1471-2164-12-229.nxml--Ensembl; 1471-2164-12-229.nxml--HUGO

Paper: PMC3110572
